Paper: PMC7284610
Source: Rummagene, which extracts columns of genes from supplementary tables. Genes are given as human symbols even where the study used another organism, and not in the table's order.

Column: pharmaceutics-12-00465.nxml--Formula
Caption: A drug-release kinetic study (**Table 7**)  The calculated correlation coefficients for the in vitro release of ACZ-loaded TNVs employing different kinetic ordersF1F2F3F4F5F6F7F8F9
Genes (7): F3, F2, F5, ATP5PF, F9, F7, F8
